Paper: PMC13612248
Gene lists read by software from the paper's tables and supplementary files (Rummagene). Names were converted to human gene symbols, whatever the organism studied; row order is not kept.

Column: 41375_2026_3063_MOESM1_ESM.pdf-1-CD19
Genes (5): BANK1 CD3D CD3E GNLY GZMB

Column: 41375_2026_3063_MOESM2_ESM.xlsx-Table_S3-Supplementary_Table_3_A_total_of_839_genes_potentially_mediating_resistance_to_venetoclax_based_on_K_Weidenauer_et_al_s_research
Genes (832): AAGAB AANAT ABCA9 ABCD3 ABCG2 ABHD13 ABHD14B ACAD10 ACIN1 ACSBG2 ACTN2 ACTR3C ADAMTS18 ADH6 AGAP2 AICDA AKNAD1 AKR1C3 AKR1C4 ALDOA ALG14 ALG6 ALKBH2 ALOX12 AMFR ANGPT1 ANKH ANKRD13B ANKRD22 ANKRD24 ANKRD31 ANP32A ANP32E AP3B1 AP3M2 APC2 APEH APOA5 AQP5 ARF6 ARG1 ARHGAP29 ARHGAP9 ARL9 ARPC2 ASB8 ASGR1 ASPHD2 ATF2 ATF7 ATP4B ATP5F1D ATP5PO ATP6V0A2 ATPAF1 AVL9 B3GALT5 BAG1 BAG6 BCL2L1 BCL2L2 BECN1 BEX5 BICD2 BLOC1S3 BMP7 BMPER BNC2 BRD1 BTG3 BTNL3 BUB3 C11orf21 C11orf96 C17orf75 C1orf185 C1orf87 C6orf52 C7 C8orf58 CACNA1A CALB2 CALCOCO2 CALY CAMK1G CAND2 CAPN3 CARD16 CAVIN3 CBLN3 CC2D2B CCDC18 CCDC180 CCDC198 CCDC54 CCHCR1 CCM2L CCNB3 CCNDBP1 CCNJL CDC25A CDC45 CDC7 CDCA5 CDH19 CDHR4 CDIPT CDK2 CDO1 CDON CEBPE CENPE CENPI CEP43 CEP55 CEP63 CFAP251 CFDP1 CGAS CHAT CHCHD3 CHCHD4 CHDH CHERP CHN1 CIAO1 CIAO2A CIAO2B CIART CIMAP3 CKLF CLASRP CLNS1A CLTC CLUH CMAS CMTM6 CMTR2 CMYA5 CNBD2 CNGA2 CNGA3 CNIH1 CNTD1 COG2 COG8 COLEC11 COMMD2 COPS5 COQ2 COX7B CPLX3 CPN2 CPNE2 CPNE9 CPOX CPSF1 CPSF3 CRY1 CSAD CSRP2 CT55 CUL3 CUTA CX3CR1 CXCL13 CXXC4 CXXC5 CYGB CYP26B1 DARS1 DAZAP2 DBF4 DCAF8L1 DDAH2 DDHD1 DDHD2 DDX46 DDX49 DDX52 DDX55 DEFB116 DGUOK DHRS1 DHX15 DIPK1C DKK1 DLX5 DNAAF10 DNAAF6 DNAJC11 DNAJC2 DNAJC28 DNAJC3 DOT1L DRC9 DSG2 DTNBP1 DTX3 DUSP6 DYNC2I2 EARS2 EBI3 EBNA1BP2 EBP ECE2 ECHDC3 EDNRA EFCAB13 EFHC2 EHBP1 EIF4EBP1 EIF6 ELAVL1 ELFN2 ENO1 ENTPD2 EPCIP ERBIN ERC2 ERLN ERN2 ESRRB ETV1 F13B FABP1 FAM124A FAM168B FAM180A FAM76A FANCA FANK1 FAR1 FAT2 FBXL14 FBXO15 FBXO44 FBXW12 FBXW5 FBXW7 FCAMR FCER2 FEZ1 FIS1 FLAD1 FMNL1 FNDC1 FOXL2NB FRA10AC1 FRMD7 FRRS1L FSIP1 FTMT FURIN FXN G3BP2 G6PC3 G6PD GAD1 GALNT10 GANC GBF1 GCSH GDF10 GDPD5 GET1 GFRAL GGA1 GGACT GGT6 GH2 GJA10 GLIPR1 GMCL1 GNAS GNB1 GOLGA1 GPAT4 GPATCH2L GPN1 GPR101 GPR174 GPR27 GRAMD1B GREM2 GRIK2 GRIPAP1 GRM2 GSC2 GSTO2 GTF2F1 GTPBP4 GZMA H1-0 H2AC20 H3C12 HBM HGF HGFAC HIBCH HINFP HM13 HNRNPAB HNRNPL HPCAL1 HR HRH2 HSD11B1L HSPA8 HTR1E HTT HYPK IARS1 ID3 IDI2 IER3IP1 IFFO1 IFI16 IFI35 IFI44L IL12A IL18R1 IL5 ILK IMPDH2 INTS1 INTS11 INTS2 IPMK ISCA2 ISM1 ITGA2 ITGAV ITGBL1 JADE1 JAGN1 JAKMIP2 JUP KATNB1 KCNJ1 KCNJ12 KCNT1 KCTD14 KCTD2 KDM2B KDSR KHDC1L KIF23 KLHL14 KLLN KPNB1 KRR1 KRTAP10-9 KRTAP6-1 L3MBTL4 LACTBL1 LALBA LAMTOR5 LAS1L LCA5L LCP1 LDLR LGALS2 LGSN LIG3 LILRB1 LMOD2 LPCAT2 LPXN LRATD1 LRGUK LRR1 LRRC32 LRRC38 LRRC74A LRRD1 LSM3 LTBP1 LUC7L3 LYPLA1 MAEA MAFG MAP3K8 MAPK10 MAPKAP1 MAPRE1 MAPT MARCHF6 MARS2 MAS1 MAU2 MBD3 MCFD2 MCTP1 MDM2 MEAF6 MED15 MEF2B MEGF9 MELTF MEPCE METTL4 MIB2 MKRN1 MKRN2OS MMEL1 MOG MPG MPP2 MRFAP1 MRGPRX2 MRPL11 MRPL14 MRPL16 MRPL27 MRPL41 MRPL42 MRPL57 MSANTD3 MTMR3 MTR MTREX MTRF1L MTRR MVD MYBBP1A MYCBP2 MYEF2 MYL4 MYO5B MYOZ3 NAA38 NAALAD2 NAGK NCOR1 NDUFA11 NDUFA6 NDUFAF2 NDUFB10 NDUFS2 NELFA NELFB NEURL1 NF2 NFASC NFATC2 NGF NKAP NKX2-1 NLGN1 NMBR NOB1 NOL6 NOXRED1 NPLOC4 NQO2 NR2C1 NR2F2 NRN1L NSFL1C NSRP1 NTSR2 NUDCD3 NUDT21 NUDT9 NUFIP2 NUP188 NUP43 NUP50 NUP85 NWD1 NXPE3 NYNRIN OCLN OGDH OPN1LW OR4A15 OR52W1 OR5C1 OR5H2 OR7G1 ORC3 OSBPL7 OSGEP OTUD3 PABPC3 PAFAH1B1 PAICS PALB2 PARS2 PASD1 PBK PCDH12 PCDHGA2 PCED1A PCGF1 PCID2 PCNT PDE4A PDIA3 PDLIM5 PDZD2 PEX11G PGRMC2 PGS1 PHF10 PI4KA PIK3R2 PIP5K1C PIPOX PKD1L1 PKD2L1 PKN2 PLA2G6 PLA2R1 PLEK PLEKHA2 PMPCB POLA2 POLE POLL POLR2B POLR2D POLR2G POLR2L POMP PON2 POP7 PPARG PPCDC PPCS PPFIA1 PPIA PPIAL4D PPM1H PPP1R7 PPP2R3A PRDM5 PRKAB2 PRKACG PRMT1 PROCA1 PRPS1 PRR32 PRR33 PRRT1 PRSS23 PSIP1 PSMA7 PSMB5 PSMB7 PSMC1 PSMD12 PSMG2 PTCD2 PTDSS2 PTGES3L-AARSD1 PTH PTPA PUM1 PWP2 PYM1 RAB19 RABGGTB RAD1 RAD21L1 RAD23A RAD51C RAD9A RANBP1 RAP1GAP2 RAPSN RARA RAVER1 RBAK RBFA RBM19 RBM5 RCBTB1 RDH12 RECQL5 RERE RETREG1 RFC5 RFK RFXAP RGL2 RHBDF1 RIPPLY3 RLN1 RNASEH2B RNF126 RNF151 RNF186 RNF2 RNGTT RNPC3 ROBO2 ROPN1 RORB RPL11 RPL13 RPL22L1 RPL27A RPL28 RPL3 RPLP0 RPS18 RPS27 RPS6KA1 RRN3 RSL1D1 RSPH14 RSPH3 RTN2 RUNDC3A RUSC2 S1PR1 SACK1D SACK1G SAP30BP SAP30L SASH3 SAT2 SCAF11 SCG3 SCIN SCOC SCRN2 SCX SCYL1 SEL1L SELENOI SEMG1 SENP1 SENP6 SERHL2 SERINC2 SERPINB2 SERPINB6 SF3B2 SF3B3 SFPQ SGPP1 SGPP2 SGSM2 SHC4 SHISA3 SHISA7 SIGLEC12 SIK1 SINHCAF SKAP1 SLC17A4 SLC18A1 SLC1A1 SLC23A3 SLC25A21 SLC25A36 SLC26A8 SLC2A6 SLC35A5 SLC35E2B SLC38A4 SLC39A9 SLC3A1 SLC66A1 SLC7A1 SLC7A7 SLC9A3 SLX4 SMARCAD1 SMC1A SMU1 SNAI3 SNAPC1 SNIP1 SNRPB SNX11 SOFU1 SOHLH2 SORL1 SOX10 SP1 SPATA20 SPC24 SPG7 SPINK14 SPINT4 SPMIP8 SPP2 SRF SRP68 SRP72 SRRM4 SSPN SSU72 STEEP1 STK40 STRA8 STT3B SUPV3L1 SWSAP1 SYNGR3 SYNPO2L TAF1 TAF10 TAPBPL TAPT1 TAS2R30 TBC1D8B TBL2 TBL3 TCERG1 TEAD2 TECPR1 TENM3 TEP1 TEX2 TFAP2B TFPT TGFB1I1 THAP3 THOC2 THUMPD3 TLN2 TLX2 TMCC1 TMCO1 TMED1 TMEM106C TMEM126A TMEM132E TMEM179B TMEM240 TMEM25 TMEM41A TMEM54 TMEM87A TMEM95 TMOD2 TMPRSS4 TMPRSS5 TNFRSF8 TNNT2 TNPO3 TOMM22 TOR4A TPX2 TRAIP TRAPPC1 TRIM23 TRIM62 TRMT10C TRMT61B TRRAP TRUB2 TSC1 TSC2 TSPAN8 TSPO2 TTC1 TTC23 TTF2 TTI1 TUBA3C TUBGCP5 TXNRD3 UBE2I UBE2M UBR1 UBXN7 UIMC1 UQCC1 UQCC5 USP36 USP6NL UTP20 VARS1 VARS2 VPS18 VPS25 VPS4A VSTM1 VWA3B WAS WASHC2A WBP2 WBP2NL WBP4 WDR12 WDR17 WDR38 WFDC8 WFIKKN2 WNT6 WWC3 WWP2 XIRP1 XRCC4 XRCC5 XRCC6 YARS1 YEATS2 YTHDC2 ZBTB2 ZBTB48 ZCCHC18 ZDHHC15 ZMYM1 ZMYND12 ZNF133 ZNF136 ZNF217 ZNF25 ZNF264 ZNF334 ZNF354B ZNF384 ZNF440 ZNF48 ZNF493 ZNF586 ZNF608 ZNF616 ZNF658 ZNF736 ZNF860 ZNF91 ZRANB3 ZSCAN16 ZZZ3
